Paper: PMC8700640
Gene lists read by software from the paper's tables and supplementary files (Rummagene). Names were converted to human gene symbols, whatever the organism studied; row order is not kept.

Column: diagnostics-11-02370.nxml--Molecule
Caption: their receptors on T-cells are presented on Figure 1 and, in more details, in **Table 1**  Immune checkpoint names and their receptors or substratesB7-H1B7-H3B7-H4Galectin-3Galectin-9IDO1CEACAM1CD155Siglec-15ADAM17
Genes (6): ADAM17, CD276, PVR, CEACAM1, VTCN1, IDO1
